Paper: PMC11405407
Gene lists read by software from the paper's tables and supplementary files (Rummagene). Names were converted to human gene symbols, whatever the organism studied; row order is not kept.

Column: 41421_2024_715_MOESM1_ESM.pdf-0-Unnamed_1
Genes (38): DDX46 CCAR1 SMU1 SNRPA1 SNRNP70 SNRPD1 PUF60 RBM25 DDX23 SNRPC DHX15 SF3A2 CDC5L PRPF19 SF3A3 SF3B1 BCAS2 SF3B4 SF3A1 SNRPA EFTUD2 SNRPE PRPF8 U2AF1 U2AF2 SNRNP200 SNRPD3 SART1 PPIL1 SF3B3 SF3B2 USP39 THRAP3 CTNNBL1 SF1 SNRPB2 SNRPB HTATSF1

Column: 41421_2024_715_MOESM2_ESM.xlsx-Table_S3-Unnamed_1
Genes (73): EZH2 ARL6IP4 KCNAB2 MAF1 JMJD7-PLA2G4B GPS2 INTS11 HGS CCAR2 APBB3 PNKP WDR45 ETHE1 NT5C3B TMEM184A BIRC5 CUTA MICALL2 MOSPD3 TSPAN31 THOC6 TSPYL2 B4GALNT1 XAB2 PCGF1 GPAT2 RHOT2 MOK PLSCR1 NCAPG2 FTSJ1 CFAP119 DGKA MAT2A MUS81 EME2 NAGS GAPDH PIDD1 RPRD1A MLST8 SRPK3 NDUFS8 PPM1M PTGES2 HPS4 TMEM161A PISD ASXL1 TMEM234 GSS SLC29A1 OGFOD2 REX1BD SETD4 SRSF5 CEP120 DMAP1 CDK5RAP3 RPL10 AP1G1 RBAK-RBAKDN MAN2B1 NAGPA PFDN5 ALDOA TDG GALE FN1 DGKZ MARS1 GFUS EXOC7

Column: 41421_2024_715_MOESM2_ESM.xlsx-Table_S3-Unnamed_2
Genes (74): AP1G1 GALE NCAPG2 PFDN5 ARL6IP4 FTSJ1 PISD SRSF5 EXOC7 BIRC5 JMJD7-PLA2G4B GPAT2 MAT2A CDK5RAP3 GSS MLST8 ETHE1 FN1 TMEM184A CEP120 MAN2B1 PPM1M TSPYL2 MOSPD3 RBAK-RBAKDN MOK SETD4 CFAP119 MARS1 TMEM234 XAB2 TMEM161A B4GALNT1 ID1 PCGF1 EZH2 WDR45 PTGES2 TSPAN31 PIDD1 NAGS CUTA GFUS KCNAB2 GPS2 RPL10 NT5C3B GAPDH EME2 DMAP1 MAF1 ASXL1 SLC29A1 SRPK3 OGFOD2 PNKP REX1BD THOC6 CCAR2 NDUFS8 MUS81 PLSCR1 TDG RPRD1A APBB3 MICALL2 DGKZ HPS4 HGS NAGPA ALDOA RHOT2 INTS11 DGKA
